Paper: PMC9491402
Source: Rummagene, which extracts columns of genes from supplementary tables. Genes are given as human symbols even where the study used another organism, and not in the table's order.

Column: np2c00521_si_003.xlsx-Sheet1-Upregulated_DEGs
Genes (317): ABCD1, ACR, ACTN2, ADGRB1, ADGRD2, ADIG, ALLC, AMER1, ANGPTL2, ANKRD33, ANKRD34C, ANKS1B, APLNR, ASB17, ASB4, ASPDH, ATP1A3, ATP2B2, ATP6V1G3, B3GNT8, BBOX1, BDKRB2, BIN2, BMP15, BMX, BOC, BPI, C11orf96, C20orf144, C22orf31, C9orf50, CACNA1B, CACNA2D2, CALD1, CAMK2B, CARMIL3, CASP10, CASS4, CBLIF, CCDC178, CCDC7, CCER1, CCL27, CCR6, CD180, CD5L, CD74, CD8B, CD96, CDH8, CDH9, CES3, CFAP65, CHCT1, CHORDC1, CHRNA2, CLCA1, CLEC1B, CLEC4D, CLEC4E, CLTCL1, CNGA3, CNKSR2, COL1A1, COX7A1, CPT1C, CREB5, CRYGC, CRYGN, CST8, CT55, CXXC4, DAB2IP, DAPL1, DCAF12L1, DDX25, DEFB127, DISP3, DKKL1, DLX2, DNAJA4, DNAJB4, DOCK2, DRD1, DUOXA2, DUSP15, DUSP21, DUSP8, ECM2, EFCAB5, EFR3B, EPN1, ERMN, F2, FAM171A1, FBLN2, FCGR2A, FNDC7, FNDC9, FOLR2, FOXF2, FZD9, GABRA6, GARIN6, GASK1A, GBX2, GCNT4, GDAP1L1, GHRL, GNG8, GPIHBP1, GPR83, GPR87, GRIA1, GRIK4, GRINA, GRK1, GSG1, GTSF1L, GYPC, GZMK, H1-6, H2AC17, H2BC11, H4C2, H4C5, H4C6, HIF3A, HLA-DOA, HOXC12, HOXD8, HSPH1, IGFBP5, IKZF3, IL20, ISL2, ISX, ITPKC, ITPRID1, JAM2, JSRP1, JUN, KCND3, KCNJ1, KCNK17, KIAA1755, KIRREL2, KLHL25, KLHL31, KLK13, KLK15, KLRK1, KRT5, KRTAP4-4, KRTAP8-1, L1CAM, L3MBTL4, LDHAL6B, LHX4, LIMD2, LMBR1L, LMX1B, LNP1, LORICRIN, LOXHD1, LRP2, LRRC10B, LRRC55, LRRC74A, LY6H, LY6K, LYLDT1, MADCAM1, MAG, MAMLD1, MAP3K10, MATK, MEIG1, MGAT4D, MGP, MMP20, MNDA, MROH2A, MS4A14, MUC4, MUCL3, MUSK, MYCBPAP, MYL10, MYL2, MYO1H, MYOG, MYRFL, NCKAP1L, NCOR2, NEU4, NEUROG3, NEXMIF, NKX3-2, NLRP5, NMUR2, NOX3, NR4A1, NTM, NXF1, OMD, OPN4, OPRPN, OR10C1, OR2J2, OR51E2, OR51I2, PCDHB12, PCYT1B, PDE7B, PER1, PLB1, PLD2, PLEKHO1, PPBP, PRAMEF11, PRDM14, PRDM8, PRR23D1, PTX3, PYGO2, QRICH2, RARRES2, RBP7, REXO1, RGPD5, RND1, RPGRIP1, S100A7A, SAG, SDC2, SDR9C7, SERPINF1, SH3BP1, SHANK3, SHOC1, SHROOM4, SIRPG, SIT1, SLC1A3, SLC22A11, SLC22A12, SLC26A1, SLC28A1, SLC2A3, SLC2A9, SLC9A3, SLC9A9, SMIM43, SMR3A, SNX22, SOX15, SPAG8, SPATA46, SPIN2A, SPMIP5, SPX, SRARP, SSTR5, STAP1, STMN4, STX19, SYNGAP1, TAS2R7, TBX19, TBX6, TCP10L, TENT5A, TESPA1, TEX35, TEX38, TFDP3, TGIF2LY, THSD7B, TICAM1, TMEFF2, TMEM126B, TMEM196, TNNT2, TNNT3, TNR, TPSB2, TPSD1, TRIM50, TRMT9B, TRPC4, TRPM5, TRPV2, TRPV4, TSACC, TSC22D2, TSPY1, TSSK2, TSTD2, TUB, TWIST2, UNC119, UNC13D, VGF, WDR38, WNT11, WNT5B, ZC2HC1B, ZFP2, ZGLP1, ZNF236, ZNF483, ZNF613, ZNF775, ZNF816, ZNF843, ZSWIM9

Column: np2c00521_si_002.xlsx-Sheet1-Upregulated_DEGs
Genes (75): ACSL1, ADD3, ALDH3A1, AQP3, BLNK, CCDC14, CDH10, CLCA2, CPA4, CREG2, CTDSPL, CXCL14, CYP4F3, DEK, DSG3, DST, ENDOD1, EPHA4, ERF, F3, FAT2, FAT4, FLRT3, FOXO1, FYB1, GBP6, GCLC, GPSM2, HSD17B3, IFITM10, IL6R, IRAG2, KCNMA1, LCA5, LY6D, MAP7D2, MCOLN3, MN1, MTUS1, MUC20, MXRA5, MYLK, NANOS1, NID1, NMRK1, NPNT, NR1D2, NR2F2, NRP1, OLFML2A, PADI3, PALMD, PCDH7, PPARGC1A, PPP4R3B, PROS1, PRSS23, PTPRZ1, RBM20, RPL9, SCP2, SELENOP, SERPINB13, SESN3, SLF2, SOX6, SPARC, SPTLC3, STON1, TCF4, TIMP3, TMT1A, TP53INP1, TSC22D3, VAV3
